Paper: PMC11157599
Gene lists read by software from the paper's tables and supplementary files (Rummagene). Names were converted to human gene symbols, whatever the organism studied; row order is not kept.

Column: peerj-cs-10-2095-s001.pdf-2-Problem
Genes (10): ATP5PF, F10, F11, F12, F2, F3, F5, F7, F8, F9
